Paper: PMC11052247
Source: Rummagene, which extracts columns of genes from supplementary tables. Genes are given as human symbols even where the study used another organism, and not in the table's order.

Column: microorganisms-12-00737.nxml-Table_1-Gene
Genes (10): KCNJ2 PDK3 H2BC21 SULT1B1 MANSC1 CMTM1 PPP1R3D EGLN1 TGFA KBTBD7
